Gene lists read by software from the paper's tables and supplementary files (Rummagene). Names were converted to human gene symbols, whatever the organism studied; row order is not kept.

Genes (5): FAS, ATG7, ATG12, GAPDH, FABP4
Column: JO2021-5560915.nxml--Gene
Caption: the glyceraldehyde-3-phosphate dehydrogenase (GAPDH) gene. Primer sequences used for real-time RT-PCR are as follows (**Table 1**)  RT-PCR primersLC3B-IIATG7ATG12C/EBP-αPPAR-γFABP4FASBeclin-1GAPDH

Paper: PMC8403040
